Paper: PMC10522762
Gene lists read by software from the paper's tables and supplementary files (Rummagene). Names were converted to human gene symbols, whatever the organism studied; row order is not kept.

Column: 41598_2023_Article_43267.nxml--Code
Genes (5): C2 F2 PRB3 DIO2 PLEKHM1
